Paper: PMC11773622
Gene lists read by software from the paper's tables and supplementary files (Rummagene). Names were converted to human gene symbols, whatever the organism studied; row order is not kept.

Column: mmc1.pdf-2-Unnamed_5; mmc3.pdf-62-Unnamed_5
Genes (18): ANK2, DCX, GFAP, GPHN, GRIA1, GRIA2, GRIA3, GRIA4, KCNC1, MAP2, NES, SERPINI1, SHANK3, SLC17A6, SLC17A7, SOX1, SOX2, TUBB3

Column: mmc1.pdf-3-SERPINI1; mmc3.pdf-63-SERPINI1
Genes (57): ANK2, ASCL1, BCL11B, BHLHE22, CUX1, DBH, DCX, DIAPH3, FEZF2, FOXG1, FOXO1, FOXP2, GAD1, GAD2, GFAP, GPHN, GRIA1, GRIA2, GRIA3, GRIA4, GRIN1, GRIN2A, GRIN2B, HNF1A, KCNC1, LBX1, LDB2, LHX2, MAP2, MBP, NANOG, NES, NEUROD1, NEUROD4, NR2F1, NR4A2, OTX1, OTX2, PAX6, POU3F2, POU5F1, RELN, RORB, SATB2, SHANK3, SLC17A6, SLC17A7, SLC32A1, SOX1, SOX2, SOX5, TBR1, TBX5, TH, TLE4, TUBB3, ZFPM2
